Gene lists read by software from the paper's tables and supplementary files (Rummagene). Names were converted to human gene symbols, whatever the organism studied; row order is not kept.

Genes (8): KRT1 KRT10 KRT14 KRT3 KRT4 KRT5 KRT7 KRT9
Column: rsos180612supp2.xlsx-TP_and_release_flux_of_P-Unnamed_0; rsos180612supp1.xlsx-TP_and_release_flux_of_P-Unnamed_0
Caption: Supporting Data 2

Paper: PMC6170536
